Gene lists read by software from the paper's tables and supplementary files (Rummagene). Names were converted to human gene symbols, whatever the organism studied; row order is not kept.

Genes (474): SERPINF2, CAAP1, CDH1, TTC19, SIGLEC11, PTH2, PDE9A, CHRD, NFAT5, KLRC4-KLRK1, GATM, ZNF596, ADD3, UNC45A, INVS, PDE1B, CYFIP1, SCFD1, PTDSS1, CAMK2D, TUBB6, TIAL1, MAP3K4, CBLB, OLFML2B, SLC35D4, USP45, ADAM33, BCL2L13, ADGRF3, ST8SIA1, SCAPER, MSANTD2, DIS3L, PTCD2, BPHL, HPS1, CDK8, NUP35, PLA2G2E, ADSS1, SH3BP5L, KRTAP5-9, CAPZB, LRP5, ADAMTS18, MMS19, THG1L, KAZALD1, DDX52, TMEM62, SPAG6, STAM, PMPCA, FAM227A, WDSUB1, TMEM117, RETREG2, HELLS, RICTOR, DPH2, SLC9A5, ZKSCAN8, ATG4D, GLUD1, POLK, SHBG, RPUSD1, MAOA, C2orf81, ZMYM1, ANKRD33, ST8SIA6, TAOK3, GLCE, AASDH, LRIG2, FAM135A, OPRK1, SGPP2, NMNAT3, NCK2, TSNAXIP1, YJU2B, BRD9, CLK1, TRMT10B, ICAM3, TMBIM1, WDR19, SCYL2, CKMT1A, GPALPP1, LETM2, LRRC37A3, CCDC171, ACTN2, U2SURP, RECK, ABCC5, PIK3C2G, AK8, NPHP4, FGD4, MRM3, ADCY10, EFEMP1, ZBTB35, JAK2, DPH1, IFT52, ARFGAP1, ACYP2, PCYT2, ARHGAP9, MTRF1L, ANO9, FUT7, CES4A, SNF8, GANAB, ACSF2, C1QL3, PROCA1, RNPEP, TIMCC, CCNI, TFIP11, SAE1, NCEH1, ZNF92, AP1G2, DHRS7, BLM, MDGA2, KCTD18, RAB34, ZNF606, CDH10, MCM7, ABHD14B, GBP3, DNMT1, THUMPD2, GPER1, TAF1C, CUL2, RXFP1, MTIF2, ARHGEF40, TMC7, RPS6KC1, MAP3K7CL, SLC22A12, CD8A, MDH1B, TAF1B, RIC3, RANBP10, HLCS, SYT13, PFKFB4, RINT1, CHEK2, GGA3, RELCH, PUS10, LRTOMT, C1QTNF5, SURF4, NOL11, TUT7, CTNND2, SNX19, PIK3R5, CNKSR1, CDC14A, TMEM39B, SETMAR, CNTNAP4, GLS2, MRPS5, TP53I11, LRRC37B, LY6K, PDK2, PEX1, ERCC8, SLCO1A2, PANK2, HACE1, DMXL1, ATL2, ROBO2, GRM4, PDZD4, EBF1, POLR2H, NIPAL3, GRAMD1A, TMEM175, MINDY3, GLRA2, NLGN4X, EMC9, RBL1, CRHR1, PGRMC2, TP53BP2, ZYG11A, FOLR2, ARL6IP4, LIPT1, PAPOLA, SLC6A5, KIF17, SDR39U1, A2M, IGF2, SMIM5, PKP4, IREB2, RPS6KA5, ESCO1, TMEM187, TSKU, PWP1, PGAP1, ATG16L2, CHRNA3, BRD8, CARF, INTS6, ZNF74, OTUD6B, GUF1, ACSBG2, KDM6A, DPH7, PECR, SLC2A2, PPP4R4, PDPR, ADA, GDF1, EFHD1, RFC2, FNIP2, CCNT2, MTR, ALDH6A1, HAUS2, GABBR1, DLC1, ARRDC3, CALCRL, FHL2, SLC25A29, KIF14, ITGAE, CCNL2, ZNF169, STOML1, NOL3, PITRM1, ANKEF1, COX15, ARID5A, ZMYND8, CAPRIN2, SLC26A7, EIF2A, MYO19, PFKP, DSE, ZNF33B, CDK5RAP3, CEP250, CSF1, SHCBP1L, SLC25A37, HEATR3, DDX19A, POGLUT2, TBCK, GBGT1, TUBB2A, CACNB4, ARHGAP44, TNFRSF1A, CAPN14, WDR48, GUSB, ZNF410, CYB5R3, FAM91A1, RAD54B, TESK1, GPR107, RHBG, SLC25A41, COP1, ZRANB3, FLI1, IKZF3, TREML2, ULK4, PELP1, ZMYND12, ZMAT1, BEND5, TMX2, KIFAP3, RHD, OFD1, EXOG, MYPN, EVX1, ODF2, MIA3, ADAM11, MSH6, TRAPPC2L, RBM7, MAPK10, KLHL32, KCTD3, SKP2, EHMT2, ACP2, HAL, VIPAS39, SLC35B2, CD59, DPP3, MRPL45, SUPV3L1, EIF2B4, PFKFB3, PTRH2, R3HDM1, NUP205, RNF138, TRAPPC4, SMIM43, CTSA, DHX8, FAM20A, PSG7, FRMD5, IFT81, TBX22, ISG20, IFT56, PSAT1, PDSS1, REV1, SLC5A7, IL4R, POLR1E, BTBD3, LTV1, TTC7A, GNL2, TCF12, ADORA3, ZNG1E, PISD, C16orf89, PPFIA2, DTNB, ERVMER34-1, PER3, TRMO, USP28, TPP1, PMS2, ZNF286A, CTSB, CEP95, ASZ1, ZNG1B, TUBD1, RIPK1, SFXN5, PRKRA, IZUMO1, OPRM1, CHRND, SANBR, TIMM50, ACADVL, ELMO1, CAMK4, LZTFL1, UTP14C, SDAD1, CD200, TTC7B, BRME1, F7, TCTN1, RNASE4, HADH, BIN2, ZNF83, AQP5, AURKB, HELQ, KMT5B, PTPRA, GUCA1A, NWD1, DGKI, PRKCQ, SREK1, PIGG, DBF4, DPP10, IQCF6, RAD54L2, SOCS2, CAPS2, CXorf38, PSG11, ZBTB38, TASP1, CELF2, SIK3, IL1R1, NRG1, TSPAN32, SDCBP, FAM107B, MKS1, ENOSF1, BCAT2, RCBTB2, CCND3, LDLRAD3, PDLIM5, CELF3, RMDN3, TREM2, SIDT1, TTC8, HERC4, DNAJB8, METAP1D, EPB41, RAD51B, ACSL1, USP38, CLK2, OGDHL, ZNF197, CHRNA2, TEKT4, CEACAM21, ZNF431, NSUN4, ZNF304, H3C4, ENTPD6, CTSH, ELP1, TXNDC11, SPNS3, GAS2L3, SRL, MISO1, ATG13, ACKR1, RCN2
Column: media-5.xlsx-uORF-geneNA

Genes (95): ZNF426, PDE12, ASB6, F10, NMNAT1, ZNF195, MAP6D1, IL6ST, CERS1, TMEM217, CDKN2AIP, PRX, RPL36A-HNRNPH2, ODF2L, PLCH1, HIRIP3, MTCL3, PEG10, PHGR1, EXTL2, CCM2L, BNC2, NUDT7, TRIM35, DOK1, SMIM13, PCDH15, PRRG1, TPPP, ZNF821, DDR1, DMRT2, ADGRL3, GNAS, KCNJ13, NDUFC2-KCTD14, NLRP2B, ZNF124, CASP10, ADGRL2, ZNF394, CCNT1, KCNH5, SELENON, CYB561D1, MARVELD3, MED21, AIFM1, SMIM12, SNX21, ZNF544, MAP3K19, MAPK4, SERPINB11, LIME1, ZNF74, ZNF559-ZNF177, TASOR, EDARADD, POTEM, MFRP, CAPRIN2, NDOR1, ARMC5, ZFX, SLFN5, KLHL32, RAB34, DIO1, ZNF827, TMED7-TICAM2, CDCA2, SHISA7, SURF6, XIRP1, PSG7, WDR20, IFNAR2, SLC39A2, AMACR, PCDHB9, ZNF37A, XIRP2, NARF, MTA1, AAK1, ADM2, HMCN2, DSE, KIAA1958, BCL2L13, TAB1, CLRN1, CBR1, PSCA
Column: media-5.xlsx-dORF-geneNA

Genes (22): FASTK, DGKI, CHI3L2, XXYLT1, GID4, LAPTM4B, NOL3, PABIR1, MOB3C, ABCB10, POU5F1B, PANK4, DNAJB5, EPN1, PODN, TTC39B, PCDHGA4, YY1AP1, CLCNKB, ZEB1, DCUN1D4, PINLYP
Column: media-5.xlsx-Internal_ORF-geneNA

Paper: PMC11244891
